Paper: PMC11831165
Gene lists read by software from the paper's tables and supplementary files (Rummagene). Names were converted to human gene symbols, whatever the organism studied; row order is not kept.

Column: pnas.2414230122.sd02.xlsx-5-OP-RU_vs_unstim-names
Genes (88): ANKRD13B, BATF3, BOP1, BYSL, C1orf53, C2CD4A, C2CD4B, CCDC86, CCL20, CCL3, CD38, CSF2, CTLA4, CXCL10, CYP27B1, DLL3, DUSP4, EBI3, EBNA1BP2, EEF1AKMT4, EMP1, F5, FABP5, FOSL1, GALR2, GNG4, GZMB, GZMH, HAVCR2, HPDL, HRH2, IFIT3, IFNG, IL10, IL21R, IL2RA, IRF4, IRF8, KCNK5, KCNN4, KCNQ5, LAMP3, LIF, LTA, METTL1, MFSD2A, MRTO4, MTHFD2, NCS1, NDFIP2, NEFH, NIPAL4, NME1, NOP16, NPM3, NPW, OSM, PDGFA, PDLIM4, POLR1G, PSAT1, PYCR1, RGS16, RRP9, SERPINE2, SHISA8, SLC27A2, SLC29A1, SLCO4A1, SOCS2, SPHK1, SPR, SRM, STRIP2, TAGLN3, TMEM217, TMEM97, TNFRSF18, TNFRSF4, TNFRSF8, TNFRSF9, TRIB1, VDR, WARS1, XCL1, XCL2, YBX3, ZBTB32

Column: pnas.2414230122.sd02.xlsx-5-OP-RU_IL-12_vs_unstim-names
Genes (79): ADAM19, ANKRD13B, BATF3, BOP1, BYSL, C2CD4A, CCDC86, CCL20, CCL3, CD38, CSF2, CTLA4, DUSP4, EBNA1BP2, EEF1AKMT4, EMP1, F5, FABP5, FOSL1, GALR2, GNG4, GZMB, GZMH, HAVCR2, HPDL, HRH2, IFNG, IL10, IL2RA, IL33R, IRF4, IRF8, KCNK15, KCNN4, KCNQ5, LIF, LTA, METTL1, MFSD2A, MRPL12, MRTO4, MTHFD2, NCS1, NDFIP2, NEFH, NME1, NOP16, NPM3, NPW, OSM, PDGFA, POLR1G, PSAT1, PYCR1, RGS16, RRP9, SERPINE2, SHISA8, SLC27A2, SLC29A1, SLCO4A1, SOCS2, SPHK1, SRM, STEAP1, STRIP2, TMEM217, TMEM97, TNFRSF18, TNFRSF4, TNFRSF8, TNFRSF9, VDR, WARS1, XCL1, XCL2, YBX3, ZBTB32, ZNF593

Column: pnas.2414230122.sd02.xlsx-5-OP-RU_IL-23_vs_unstim-Unnamed_1
Genes (82): ABCA1, ADAM19, ANKRD13B, ATP8B4, BATF3, BOP1, BYSL, C1orf53, CCDC86, CCL3, CLEC7A, CTLA4, CXCL10, DLL3, DUSP4, EBNA1BP2, EEF1AKMT4, EMP1, F5, FABP5, FOSL1, GALR2, GNG4, GZMB, GZMH, HAVCR2, HPDL, HRH2, IFNG, IL10, IL2RA, IRF4, IRF8, KCNK15, KCNN4, KCNQ5, LTA, METTL1, MFSD2A, MRPL12, MRTO4, MTHFD2, NCS1, NDFIP2, NEFH, NME1, NOP16, NPM3, NPW, OSM, PDGFA, POLR1G, PSAT1, PYCR1, RGS16, RRP9, SERPINE2, SETBP1, SHISA8, SLC27A2, SLC29A1, SLCO4A1, SOCS2, SPHK1, SPR, SRM, STEAP1, STRIP2, TMEM217, TMEM97, TNFRSF18, TNFRSF4, TNFRSF8, TNFRSF9, TNIP3, VDR, WARS1, XCL1, XCL2, YBX3, ZBTB32, ZNF593

Column: pnas.2414230122.sd02.xlsx-5-OP-RU_IL-18_vs_unstim-names
Genes (95): ABTB2, ANKRD13B, BATF3, BOP1, BYSL, C2CD4A, C2CD4B, CCDC86, CCL20, CCL3, CCL3L1, CCL4, CCR4, CD160, CD80, CSF2, CTLA4, CXCL10, DLL3, DUSP4, EBI3, EBNA1BP2, EEF1AKMT4, EMP1, F5, FABP5, FOSL1, GNG4, GPATCH4, GZMB, GZMH, HPDL, HRH2, IER3, IFNG, IL10, IL11, IL17A, IL17F, IL2, IL21R, IL2RA, IL3, IPO4, IRF4, IRF8, KCNK5, KCNN4, KCNQ5, LIF, LTA, METTL1, MFSD2A, MRTO4, MTHFD2, NCS1, NDFIP2, NEFH, NETO2, NIPAL4, NME1, NOP16, NPM3, NPW, NR6A1, OSM, PDGFA, PHLDA2, POLR1G, PSAT1, PYCR1, RGS16, RRP9, SLC27A2, SLC29A1, SLCO4A1, SOCS2, SPHK1, SPR, SRM, STRIP2, TLCD1, TMEM97, TNFRSF18, TNFRSF4, TNFRSF8, TNFRSF9, TRIB1, VDR, WARS1, XCL1, XCL2, XIRP1, YBX3, ZBTB32

Column: pnas.2414230122.sd04.xlsx-5-OP-RU_IL-12_vs_5-OP-RU-names
Genes (53): ADAM19, ANK3, ARHGAP26, ARID3B, ARRB2, ATP6V0B, BAK1, CCL3, CCR1, CD40LG, CDKN2D, CRYBG1, CTSB, CYTIP, EML5, FAM184A, FAM241A, FRMD4B, FURIN, FUT7, GADD45B, GSTO1, GZMB, GZMH, HAVCR2, IFNG, IL10, IL26, IL2RA, KCNK15, LAG3, LTA, MAP3K8, MCTP2, METRNL, MTMR1, P2RX5, PIM1, PLEK, PTMS, RGS16, RNF144A, RNF213, S100A10, SERPINB1, STEAP1, STING1, SYTL3, TNFRSF18, TNFRSF8, TPM4, UPP1, ZNRF1

Column: pnas.2414230122.sd04.xlsx-5-OP-RU_IL-23_vs_5-OP-RU-names
Genes (190): ABCA1, ABI3, ACAP1, ADAM19, AKAP13, ANK3, AQP3, ARHGAP26, ARHGEF6, ARID3B, ARID5A, ATP2B4, BAK1, BATF, BATF3, BCL3, BID, BLM, CALR, CASK, CCDC167, CCR1, CCR5, CD226, CD40LG, CD7, CD81, CDK2AP2, CDKN2D, CEBPD, CHST11, CLIP1, CNN2, COL6A3, CORO1B, CTLA4, CTSB, CTSD, CXCR6, CYBC1, CYTH4, CYTIP, DDIT4, DUSP6, EHBP1L1, ELOVL6, EML5, EMP1, ENDOD1, ESYT2, ETHE1, ETV7, EVL, F5, FAM184A, FAM89B, FASLG, FES, FLOT1, FRMD4B, FURIN, FUT7, FUT8, GADD45B, GALNT10, GALNT4, GALR2, GNA15, GNG10, GNLY, GPR183, GPR82, GRAMD1B, GRAP2, GZMA, GZMB, GZMH, HAVCR2, HECA, HOPX, HPGD, HSP90B1, ICOS, IFNG, IKZF1, IKZF3, IL10, IL1R1, IL1RAP, IL23R, IL26, IL27RA, IL2RA, IL2RB, IL32, IL6R, IL7R, INPP5D, IQGAP2, IQSEC1, ITGAE, ITGB1BP1, KCNK15, KDSR, KIF5C, KLRC1, LAT, LGALS8, LIMA1, LMNB1, LPIN1, LPP, LUZP1, MAP4K4, MAPKAPK2, MCTP2, METRNL, MFHAS1, MICAL2, MIEN1, MIIP, MRPL23, MTMR1, NAB1, NARF, NIBAN1, NKG7, NMB, NOSIP, NOTCH1, NR3C2, NTN4, NUCB2, P2RX5, PAXX, PDGFA, PGS1, PIK3AP1, PIM1, PITPNC1, PLEKHF1, POLE4, PRDX2, PRF1, PRKCQ, PTMS, PTP4A2, RAC2, RNF213, RRAGC, RUNX1, S100A10, S100A4, SATB1, SBNO2, SDF2L1, SEL1L3, SELENOM, SERPINB1, SH3BGRL3, SH3BP5, SLA2, SLC27A2, SLC4A10, SMIM20, SOCS3, STING1, STK3, STRIP2, SVIL, SYTL3, SYVN1, TBC1D31, TENT5C, TIAM1, TIMP1, TNFRSF8, TNIP3, TPM4, TRIM38, TXK, UBASH3B, UPP1, VAV1, VOPP1, ZBED2, ZFP36, ZFYVE28, ZNF511, ZNRF1

Column: pnas.2414230122.sd04.xlsx-5-OP-RU_IL-18_vs_5-OP-RU-names
Genes (150): ABAT, ABTB2, ACSL6, ADAP1, ADORA2A, AGO2, ALCAM, AMIGO2, AREG, ASCL2, ASXL1, BATF, BCL2A1, BCL2L1, BCL2L11, BNIP3, BTG3, CAMTA2, CCL20, CCL3, CCL3L1, CCL4, CCL4L2, CCND3, CCR4, CCR6, CCR7, CD40LG, CD44, CD80, CD82, CD83, CDK6, CHEK1, CLCF1, COXFA4L3, CSF2, DRC9, DUSP4, EED, EIF4ENIF1, ELL2, ENO2, EZH2, FEZ1, FNBP1, FOSB, FOXP1, GADD45B, GALM, GNA15, GOLGA8A, GOLGA8B, GPSM3, GRAMD1B, GSTP1, HILPDA, HIVEP3, IER3, IFNG, IL17A, IL17F, IL2, IL23A, IL26, IL2RA, IL3, ITGA1, JADE2, JUN, KCNN4, KIF3B, LBH, LGALS3, LTA, LYN, MACC1, MAML2, MAPK13, MAPK6, MCM4, MCM7, MCOLN2, MDFIC, MFSD2A, MT2A, MYO1G, NETO2, NFKB1, NFKB2, NFKBIA, NFKBIZ, NIPA1, NOP14, NPW, NR4A2, ORC6, OTULIN, P4HA1, PAM, PCED1B, PDGFA, PDK1, PHLDA2, PIM2, PIM3, PLAGL1, PLAGL2, PLD6, PLK3, POLR3C, POU2F2, PPM1A, PTGER4, PTP4A3, RAB21, RAB29, RAB34, RASGRP1, RBBP8, REL, RILPL2, SDC4, SINHCAF, SLC39A8, SLC43A3, SLCO4A1, SMS, SPEN, STAT5A, SYTL3, TAMALIN, TFRC, TLCD1, TMEM273, TNF, TNFRSF25, TNIP1, TOX, TRIP10, UBE2F, UBE2S, UBR5, VEGFA, XCL1, XIRP1, YBX3, ZBTB32, ZC3H12A, ZEB2

Column: pnas.2414230122.sd07.xlsx-IL10_cells-names
Genes (114): ABCA1, ABI3, ADAM19, AQP3, ARHGAP26, ARHGEF6, ARID3B, ATG16L1, BATF, BCL3, C3AR1, CASK, CCL3, CCR1, CCR5, CD40LG, CHST11, COL6A3, CORO1B, CSF1, CTLA4, CTSB, CXCR6, CYBC1, CYTH4, CYTIP, DUSP6, DYRK3, EHBP1L1, ELOVL6, EML5, EMP1, ENDOD1, ETV7, EVL, FAM184A, FAM89B, FASLG, FES, FLOT1, FURIN, FUT7, GADD45B, GALNT4, GALR2, GNA15, GPR82, GZMA, GZMB, GZMH, HAVCR2, HPGD, IFNG, IKZF3, IL10, IL19, IL1RAP, IL26, IL2RA, IL2RB, IL6R, INPP5D, IQGAP2, ITGAL, KCNK15, LAT, LIMA1, LPP, LTA, MAF, MAPKAPK2, MCTP2, METRNL, MFHAS1, MICAL2, MTMR1, NFATC2, NOTCH1, NR3C2, NTN4, P2RX5, PGS1, PHTF2, PIK3AP1, PIM1, PLEKHF1, PRKCQ, PXDC1, PXN, RAC2, RNF213, RUNX1, SAMD10, SASH3, SEL1L3, SLA2, SLC27A2, SOCS3, STING1, SVIL, TBC1D31, TENT5C, TIAM1, TLE3, TMC8, TNFRSF8, TNIP3, TPM4, TRIB2, TXK, UPP1, ZBED2, ZFYVE28, ZNRF1

Column: pnas.2414230122.sd07.xlsx-IL17A_cells-names
Genes (57): ADIPOR1, BATF, BCL2A1, CCL20, CCL3, CCL3L1, CCL4, CCL4L2, CCND3, CCR4, CCR6, CD40LG, CD44, CSF2, CTSH, DRC9, DUSP2, FNBP1, FOXP1, GPR183, HILPDA, ICOS, IER3, IFNG, IL17A, IL17F, IL23A, KIF3B, LGALS3, MAML2, MDFIC, MFSD2A, MT2A, MYC, MZT1, NFKB1, NFKBIA, NFKBIZ, PDSS1, POU2F2, QTMAN, REL, RGCC, RORC, SAMSN1, SDC4, SIAH2, SLC43A3, SMS, STAT5A, SYTL3, TFRC, TMEM273, TNF, TNFRSF25, TNFRSF4, YRDC

Column: pnas.2414230122.sd07.xlsx-IL17F_cells-names
Genes (76): ADORA2A, AGO2, ANXA5, BACH2, BATF, BCL2L1, BNIP3, CCL20, CCL3, CCL3L1, CCL4, CCND3, CCR4, CCR6, CD40LG, CD44, CD82, CSF2, CTSH, DRC9, DUSP2, EED, ELL2, FOXP1, GALM, GTF3C1, HDIP1, HILPDA, HOPX, IER3, IFNG, IL17A, IL17F, IL23A, KIF3B, LGALS3, MAML2, MAPK13, MAPK6, MCM3, MCM7, MDFIC, MFSD2A, MT2A, NAMPT, NFKB1, NFKB2, NFKBIA, NFKBIZ, NUDT4, P4HA1, PCNX4, PIM3, POU2F2, QTMAN, RAB21, RASGRP1, REL, RILPL2, RPL7L1, SDC4, SEH1L, SLC43A3, SMS, STAT4, STAT5A, SYTL3, TFRC, TMEM273, TNF, TNFRSF25, TRAF1, USP36, YRDC, YWHAG, ZBTB32

Column: pnas.2414230122.sd08.xlsx-Sheet1-Genes
Genes (169): ADAM12, ADAM19, ANKRD12, ANKRD44, APOBEC3G, APOL6, AQP3, ARAP2, ARHGAP18, ARHGAP26, ARHGDIB, ARHGEF3, ARHGEF6, ARID5B, BATF, BATF3, BST2, CAP1, CASP8, CCDC88C, CCL3, CCL3L1, CCL4, CCL4L2, CCR1, CCR5, CD226, CD3G, CD7, CD96, CEBPB, CERK, CORO1A, CREM, CRYBG1, CST7, CTLA4, CTSB, CYP51A1, CYTH4, DDX60L, DTHD1, EGR2, EIF2AK2, EPSTI1, ETS1, EVL, F5, FABP5, FAM184A, FCMR, FLT1, FRMD4B, GADD45A, GPRIN3, GZMB, GZMH, HAVCR2, HCST, HERC6, HSP90AA1, HSPA5, HSPD1, ID2, IFI35, IFI44, IFI44L, IFI6, IFIT3, IFNGR1, IKZF1, IKZF2, IKZF3, IL10, IL26, IL2RA, IL7R, IPCEF1, IQGAP2, ISG15, ITGA4, JMJD1C, KAT2B, KLRC1, LAG3, LAP3, LCK, LIMA1, LPP, LST1, LTA, LTB, MACF1, MAF, MBNL2, METRNL, MICAL2, MX1, MX2, MYH9, MYL12A, N4BP1, N4BP2, NCOA2, NCOR2, NCR3, NTN4, NUCB2, NUCLEOLIN, OAS1, OAS3, OASL, OGT, OSTF1, PDE4D, PDGFA, PHACTR2, PHLDA1, PLEK, PLSCR1, PNPLA8, PREX1, PSAT1, PTMS, PTPN22, PTPRC, RBPJ, RGCC, RNF213, RORA, RPS6KA5, RSAD2, S100A11, SAMD9L, SAMHD1, SAMSN1, SATB1, SDF2L1, SEPTIN6, SERPINB1, SETX, SH2D1A, SLA, SLC27A2, SLC3A2, SLC4A10, SOCS1, SOCS3, SPN, SPRY1, ST3GAL1, STK17B, TIAM1, TMSB10, TNIP3, TPM4, TRAF5, TRIB2, TRIM38, TTC39C, TXK, WARS1, XAF1, ZBED2, ZBTB16, ZEB2, ZFP36L1, ZMYND8, ZNF101
